Source: Rummagene, which extracts columns of genes from supplementary tables. Genes are given as human symbols even where the study used another organism, and not in the table's order.

Genes (20): ABCA2, ABCB11, ABCB6, ABCC1, ABCC4, ABCD1, ABCD4, AQP1, ATP7A, ATP7B, SLC15A2, SLC19A1, SLC19A2, SLC22A1, SLC22A3, SLC29A2, SLC31A1, SLC5A4, SLC7A11, SLCO4A1
Column: FEB4-15-1159-s002.docx-0-Unnamed_1

Genes (22): ABCA1, ABCA12, ABCA4, ABCC10, ABCC2, ABCC3, ABCG2, MVP, SLC16A1, SLC16A2, SLC16A3, SLC19A3, SLC28A3, SLC2A1, SLC38A5, SLC3A1, SLC5A1, SLC7A5, SLCO2A1, SLCO3A1, TAP1, TAP2
Column: FEB4-15-1159-s002.docx-0-LNCaP

Genes (11): ABCA13, ABCA2, ABCB6, ABCC2, ABCG2, ATP7B, SLC19A3, SLC7A11, SLCO1B3, SLCO2B1, SLCO4A1
Column: FEB4-15-1159-s002.docx-1-Unnamed_1

Genes (19): ABCA1, ABCA12, ABCA4, ATP6V0C, SLC10A1, SLC15A2, SLC16A1, SLC16A2, SLC22A3, SLC28A3, SLC2A1, SLC2A3, SLC38A5, SLC5A1, SLC7A5, SLC7A7, SLC7A8, SLCO3A1, TAP1
Column: FEB4-15-1159-s002.docx-1-DU-145

Genes (29): ABCA13, ABCA4, ABCA5, ABCB11, ABCB5, ABCC10, ABCC2, ABCC5, ABCD1, ABCD3, ABCD4, ABCF1, AQP1, ATP6V0C, ATP7A, ATP7B, SLC16A2, SLC16A3, SLC19A2, SLC22A1, SLC25A13, SLC28A2, SLC3A1, SLC3A2, SLC7A11, SLC7A7, SLCO1B3, SLCO4A1, VDAC2
Column: FEB4-15-1159-s002.docx-2-Unnamed_1

Genes (11): ABCA12, ABCG2, SLC15A2, SLC19A3, SLC22A3, SLC28A3, SLC38A5, SLC5A1, SLC7A8, SLCO2A1, SLCO3A1
Column: FEB4-15-1159-s002.docx-2-PC3

Genes (17): ABCA12, ABCA2, ABCA4, ABCB5, ABCC3, ABCC5, AQP1, SLC10A1, SLC15A2, SLC19A3, SLC28A3, SLC31A1, SLC38A5, SLC3A2, SLC7A11, SLC7A5, SLCO2B1
Column: FEB4-15-1159-s002.docx-3-Unnamed_0

Paper: PMC12226426
